Paper: PMC3708107
Source: Rummagene, which extracts columns of genes from supplementary tables. Genes are given as human symbols even where the study used another organism, and not in the table's order.

Column: humu0034-0546.pdf-9-Unnamed_1; humu0034-0546.nxml--Unnamed_1
Caption: and 40 SNPs with rmin/RNAfold, see Supp. Table S3. The 20 candidates listed in **Table 4**  List of Disease-Associated SNPs that are Predicted to have Significant Local Structural Effect (P < 0.1) Based on RNAfold with the Scores dmax and rminGeneNR3C2EDN2CNR1GP1BAINSRFCRL3ABCA1RETNRMRPLDLRCYP1B1NR3C1LIPGF7F8VHLSLC6A14REEP1FTL
Genes (18): REEP1, CNR1, GP1BA, ABCA1, LDLR, LIPG, NR3C2, SLC6A14, F7, FCRL3, CYP1B1, EDN2, NR3C1, FTL, F8, RETN, VHL, INSR

Column: humu0034-0546-SD1.pdf-11-p53
Caption: The naïve evaluation of Eq. (7) can be replaced by a recursive scheme (Supp. **Fig. S1**)
Genes (17): FTL, CPB2, SLC6A4, GATA4, TPH2, TLR4, CDK5R1, COMT, HTR2C, AARS1, RET, ADORA1, BMP4, PDE6H, PER2, PTEN, SGCG

Column: humu0034-0546-SD1.pdf-13-Unnamed_1
Caption: The naïve evaluation of Eq. (7) can be replaced by a recursive scheme (Supp. **Fig. S1**)
Genes (28): ABCA1, PTEN, PCK1, NR3C1, GHRL, FCRL3, SERPINA1, F8, CRP, SLC40A1, F7, INSR, RETN, VHL, FTL, NR3C2, MLH1, CYP1B1, EDNRA, SLC6A14, REEP1, LDLR, MX1, CNR1, GP1BA, LIPG, ALAS2, EDN2

Column: humu0034-0546-SD1.pdf-14-Unnamed_1
Caption: The naïve evaluation of Eq. (7) can be replaced by a recursive scheme (Supp. **Fig. S1**)
Genes (14): MT2A, ANKH, POMC, LDLR, NEIL2, TLR4, GCH1, NOS1, FOXP3, F11, RET, SPINK1, GRN, F7
